Paper: PMC10952347
Gene lists read by software from the paper's tables and supplementary files (Rummagene). Names were converted to human gene symbols, whatever the organism studied; row order is not kept.

Column: MJA2-218-368-s001.pdf-12-Pathogenic
Genes (6): ATM BRCA1 BRCA2 CHEK2 PALB2 PMS2

Column: MJA2-218-368-s001.pdf-13-Pathogenic_variant
Genes (7): ATM BARD1 BRCA2 CHEK2 MSH6 PALB2 RAD51C
